Gene lists read by software from the paper's tables and supplementary files (Rummagene). Names were converted to human gene symbols, whatever the organism studied; row order is not kept.

Genes (6): GPX5, GPX4, GPX6, GPX3, GPX2, GPX1
Column: main.nxml--Name_of_genes; main.nxml--GPXs
Caption: did not correlate with OS in GC patients (P > 0.05), as shown in **Table 6**  Analysis on the relationship between GPX gene expression and OS in GC patients with different degrees of differentiationGPX1GPX2GPX3GPX4GPX5GPX6

Paper: PMC9830173
